Source: Rummagene, which extracts columns of genes from supplementary tables. Genes are given as human symbols even where the study used another organism, and not in the table's order.

Genes (12): CXCL16, CXCL8, CXCR6, DEFB1, DEFB103B, DEFB4A, LCN2, MUC2, RETNLB, S100A8, S100A9, TFF3
Column: ijms-21-06044.nxml--Unnamed_0
Caption: genes differed between UC subjects and controls, and also between active and inactive disease (**Table 3**)  Expression of selected genes and their associations with bacterial abundanceGene ExpressionCXCL16CXCR6DEFB1DEFB103BDEFB4AIL8LCN2MUC2REGIIIgRETNLBS100A8S100A9TFF3

Paper: PMC7504357
